Paper: PMC7266969
Source: Rummagene, which extracts columns of genes from supplementary tables. Genes are given as human symbols even where the study used another organism, and not in the table's order.

Column: Data_Sheet_1.XLSX-variants_in_candidate_genes-geneSymbol
Caption: All datasets generated for this study are included in the article/**Supplementary Material**  Click here for additional data file
Genes (25): EMILIN1, MYLK, ARIH1, EFEMP2, ELN, NOTCH1, LTBP3, FBN1, BGN, FBN2, COL5A2, TGFB2, SMAD3, COL5A1, COL1A2, COL3A1, TGFBR1, MFAP5, FOXE3, SMAD4, SLC2A10, MYH11, PRKG1, FLNA, TGFBR2

Column: Data_Sheet_1.XLSX-genes_excluding_list_for_step_5-geneSymbol
Caption: All datasets generated for this study are included in the article/**Supplementary Material**  Click here for additional data file
Genes (176): CSPG4, TBC1D3B, NRTN, CDC14A, DTNB, RNF216, HMGB4, DQX1, PAX7, HDAC10, CLU, PRRX2, PABPC1, DYNC2H1, SGCZ, CPEB2, PMS2, NOP14, PCK2, TMC6, DLG5, BDP1, CLDN4, NRP2, IL36R, IFI27L2, SLAMF8, UBE3D, LRIG3, MAN2A1, GPANK1, GMPPB, SDHB, PDE6C, SLC2A1, MRPS27, UNC5B, KDM6A, FBXO36, RELN, RBBP6, ENTREP3, MYO9B, MSANTD2, PKHD1, MAMDC4, PCDH12, MXRA5, FRS3, CYFIP1, FAM241A, BID, RHO, OR2J2, RECK, NKX1-2, DIXDC1, NLK, USP51, ALDH3A1, TESK1, ZRANB3, ZSWIM4, SRPX2, ZFHX3, INPP4A, CRISP3, PIP5K1A, CHAF1A, DMTN, SPOCK1, ALDH6A1, MUSK, MYOM1, TOR1B, PCTP, MYO1F, ZBED1, ZNF382, PPFIBP2, RETSAT, CNOT4, RRP1, ZNF250, RASA4B, SLC27A4, VPS13C, ASIC4, CELA2A, SLC35G1, SLIT2, PROX2, KCNQ1, TRPC1, PNPLA7, RECQL, FNIP1, DENND4B, DNAH5, SLC39A13, ZFYVE26, SLC30A2, SLITRK2, ROBO3, SLC12A3, CHD3, DLG2, CAMTA1, TRERF1, CCDC170, PIGG, ANGPTL5, ZNF644, RGPD3, HEATR5B, CIT, TRIM71, ZNF618, MBNL1, NBEA, GCC1, RNF43, SRSF1, ARL14, RAPGEFL1, ZNF784, SLC26A1, KIF21B, HMCN1, WNT9A, IPO11, NEB, PLXNA1, NCAPD2, FRY, EPB42, CHCHD6, GAPVD1, OR51G2, DHCR24, ITPKB, MESD, ERBB4, INSYN2B, PIEZO2, SIGLEC1, ROBO2, MYO6, SH2B1, ZNF469, LBR, BEND5, ATP10B, ILDR1, GNPTAB, RIPOR3, MUC20, RB1CC1, MSANTD1, MICAL3, BCAP29, CYP21A2, KCNJ10, EYA1, ITPRIPL2, FAM8A1, KIAA1217, CEP104, TMEM255B, ANKRA2, KIF15, FAM161A, ITGB4, UBR3, TRIM10, RHOG
